Paper: PMC8166221
Source: Rummagene, which extracts columns of genes from supplementary tables. Genes are given as human symbols even where the study used another organism, and not in the table's order.

Column: v1.xml-Table_3-Gene_symbol
Genes (9): ACKR3, ADAMTS2, ADAMTS3, AREG, BCAT1, CPM, IL1R2, IRS2, SRGAP1

Column: v1.xml-Table_4-Gene_symbol
Genes (14): ACKR3, ADAMTS2, ADAMTS3, ALOX15B, AREG, BCAT1, CPM, GPER1, IL1R2, IRS2, LPL, SESN1, TPST1, VCAM1
